Gene lists read by software from the paper's tables and supplementary files (Rummagene). Names were converted to human gene symbols, whatever the organism studied; row order is not kept.

Genes (103): ACOX1, ALDH1A3, APAF1, ATF3, AXIN2, BCL2, BCL2L2, BIRC5, BLNK, BTG2, BTG3, CADM2, CCNE1, CD4, CDCA3, CDX1, CFL1, CLCA4, CPA6, CREB1, CXCL8, CXCR4, DAB2IP, DLC1, DNAJB4, DNMT3A, EGFR, EIF5A2, ERG, FOSL1, FOXF2, FOXJ2, FOXO1, FSCN1, GPX4, HK2, HMGA2, IGF1R, IREB2, IRS1, ITGA2, KDM4B, KIF14, KLF4, KLF5, KLK10, KRAS, KSR1, LASP1, MACC1, MAP4K4, MAPK1, MAPK7, MAPK9, MDM2, MET, MFN2, MIA3, MICA, MT-CO2, MUC1, MYC, MYO6, NF2, NOTCH3, NPEPL1, NRAS, PAK4, PDCD4, PDE4D, PFN2, PIAS3, PLCD1, PPP2R5E, PTEN, RCN2, RECK, RFFL, RND3, RNF6, RUNX3, SATB2, SIRT1, SIRT4, SMAD3, SMAD4, SMARCA4, SOCS3, SOX2, SOX5, SPOP, SSH2, ST6GALNAC2, STK24, TBPL1, THBS1, THBS2, TIAM1, TNFAIP3, TP53INP1, VEGFA, VIM, YAP1
Column: main.nxml-Table_1-Cluster

Genes (12): AFTPH, ATG5, CAV1, HOXB1, HSPB2, IRS1, PTEN, REPIN1, SEMA6D, SMAD3, SPINT1, VLDLR
Column: main.nxml-Table_1-Target

Genes (11): ATG12, ATG3, CARM1, CLCA4, FBXW7, FOXA1, FZD4, IRF1, KLF4, LRP8, PTEN
Column: main.nxml-Table_5-Key_Targets

Paper: PMC12173693
